Gene lists read by software from the paper's tables and supplementary files (Rummagene). Names were converted to human gene symbols, whatever the organism studied; row order is not kept.

Genes (14): SDC2, DLG1, PPP1R13B, RASSF10, RASSF7, TP53BP2, FBXW11, CASK, PPP1CA, PTPN13, EHD4, PLEKHA5, SMU1, NID1
Column: cancers-11-01976.nxml--Protein_ID
Caption: each experiment (#1–#3) and we precipitated putative binding partners in overlap of three experiments (**Table 3**)  RASSF10 interacting proteins identified my mass spectrometryRASSF10ASPP1ASPP2SMU1EHD4SDC2PLEKHA5PTPN13HRC1CASKNID1DLG1PPP1CAFBXW11

Paper: PMC6966473
